Paper: PMC9705525
Gene lists read by software from the paper's tables and supplementary files (Rummagene). Names were converted to human gene symbols, whatever the organism studied; row order is not kept.

Column: 41598_2022_24482_MOESM1_ESM.docx-0-GeneName
Caption: Supplementary Information
Genes (71): NAF1, NUP42, P2RY14, DMRT3, ZDHHC11B, PGM5, DUS4L, ZNF526, ITPRIPL1, ZNG1A, SNRPB2, PMP22, ADSS1, SLC25A25, BCAT1, VIT, MARCHF3, ZNF17, FAM131A, AKIP1, GIPR, PHKG2, RSL1D1, FBXL18, INPP5A, SPA17, XRCC4, ADCK2, INPP5B, APOL3, HAT1, TRIP4, UCK2, NPM1, ACTR6, THUMPD2, INTS12, SVIL, TOB2, MORN1, OARD1, ZC4H2, RAI14, EHD4, CCDC121, MAMDC2, ARMCX5, HNMT, MFAP5, RNF144A, CENPV, SCFD1, SH3BP5, ARHGEF5, NTPCR, GOLGA3, FRMD4B, SS18L2, ADGRG1, GTPBP8, NMRK1, DZIP1L, EIF1AY, PCNA, ZNF502, DDX10, AGBL3, ABLIM2, SCN4A, RCL1, CNOT7
